Paper: PMC4080512
Gene lists read by software from the paper's tables and supplementary files (Rummagene). Names were converted to human gene symbols, whatever the organism studied; row order is not kept.

Column: 1752-0509-8-S1-S6-S1.pdf-0-name
Caption: Implementation of similar ideas in a GWAS showed boosting in identification of disease-associated genes [**1**]  Additional file 1Genes with highest posterior scores. Table S1 lists genes with highest posterior scores in the network, with parameter of T = 1. Candidate gene set of top 150 genes. Table S2 lists the top 150 candidate GBA genes in our study, which are used for comparison with other methods. Genes in IL12 pathway. Table S3 lists 19 genes in IL12 pathway, most of them have an increased posterior score in the network of GWAS prior  Click here for file
Genes (38): AKT1, APP, BCL2, CALM1, CD4, CDC42, CDH1, CRCT1, CTNNB1, DLG4, DNAH8, EGF, EGFR, EP300, ESR1, FOS, FYN, GRB2, IFNG, IL1B, IL2, IL23R, IL6, INS-IGF2, JUN, MYC, NFKB1, NGF, NOD2, PIK3R1, PLEK, PRKAR2A, RAC1, SP1, STAT3, SUPT20H, TP53, VEGFA

Column: 1752-0509-8-S1-S6-S1.pdf-1-FN1
Genes (39): ABCC11, ACTN2, ATG16L1, B3GNT6, BMP4, C1GALT1, CCND1, CDKN2A, CREBBP, DAG1, FURIN, GCNT1, GNAL, GNAT3, GRIP1, GSK3B, IGF1, JAK2, MAPK1, MAPK8, MTF1, NKX2-3, NOTCH1, PIK3CA, PPARG, PRKACG, PRKN, PTEN, PTS, RAC2, RB1, RELA, RHOQ, RNF31, SNAP25, ST6GALNAC1, STAT1, TBP, VIM

Column: 1752-0509-8-S1-S6-S1.pdf-2-IL8
Genes (21): ABL1, ACTG1, ACTN4, ARF1, ARF6, CBL, CD44, HNF4A, IL4, MAPK14, MGAT1, PCNA, PIK3R2, POMC, PPP1CA, PPP2R1A, PRKCA, SCAPER, SLC7A13, STX1A, TNFSF15

Column: 1752-0509-8-S1-S6-S1.pdf-3-name
Genes (38): ACSL6, AMT, APEH, ATG16L1, BSG, BSN, C1orf141, CDKAL1, CREM, CRHR1, CYLD, DAG1, DGKD, DLG5, ERC2, GCKR, GRB2, IL12RB2, IL23R, IP6K1, MAPT, MOGS, MYH3, N4BP1, NKX2-3, NOD2, POU2F1, PTPN2, SLC22A4, SLC22A5, SP110, STAT3, TNFRSF6B, TNFSF15, USP1, USP4, VWF, WNT3

Column: 1752-0509-8-S1-S6-S1.pdf-4-P4HA2
Genes (38): ADCY3, AHCYL1, ASAH1, CAMK2G, CAPN10, CCNY, CD48, CDC37, CHDH, CREBBP, DCTN1, DEFA5, FOS, FZD6, GRAP2, HERC2, IL12B, IL18R1, IL18RAP, INPP5E, IRF1, KAT2A, LTAP1, NEDD4L, PCDH15, PIM1, POMT2, PRMT5, PTGER4, PTGFR, RRAS, SLC8A1, ST6GAL2, STX16, STX2, UBE2Q1, UTS2, VWA8

Column: 1752-0509-8-S1-S6-S1.pdf-5-IL12RB1
Genes (39): ABCC11, CD3D, CD3E, CD3G, CD4, CIBAR2, CLCN1, CTDSP2, CX3CR1, ELAVL4, FKBP4, GPT, IL15, IL1R1, IPPK, JAK1, LAMA5, LIMCH1, MAP3K7, NCKAP1, OSM, PHYH, PIP5K1A, PPIP5K1, RORC, S100B, SCAPER, SEC13, SEC23B, SLC52A3, SOCS4, TMC6, TMC8, TNFRSF8, TRAF1, TWSG1, UBFD1, WBP4, ZFAND6

Column: 1752-0509-8-S1-S6-S1.pdf-6-SSU72
Genes (30): ACTG1, CABCOCO1, CRCT1, CXCR4, ESYT3, FASLG, FECH, GABARAPL2, GKN2, H4C1, IL13, IL23A, IL5, IP6K3, JAK2, KPNA7, MTERF1, PLPP1, PMM2, PPIP5K2, PTPN22, RHOC, RIMS2, SEC23A, SEC24D, SLC7A13, SRARP, TMEM39A, TRAPPC1, UBAC1

Column: 1752-0509-8-S1-S6-S1.pdf-7-IL12_pathway
Genes (19): CD247, CD3D, CD3E, CD3G, ETV5, IFNG, IL12A, IL12B, IL12RB1, IL12RB2, IL18, IL18R1, JAK2, JUN, MAP2K6, MAPK14, MAPK8, STAT4, TYK2
